Paper: PMC6962646 (part 8 of 15)
Source: Rummagene, which extracts columns of genes from supplementary tables. Genes are given as human symbols even where the study used another organism, and not in the table's order.

Column: mmc2.xlsx-StemCell_Genesets_2018-Unnamed_264
Caption: (Figure S6C). Direct, pairwise comparison of gene set enrichment analysis (Schwarzer et al., 2017) (**Table S3**)  Table S3. Gene Sets for Gene Set Enrichment Analysis
Genes (24): ADGRL3, AGBL5, ARL6, C1orf116, CCDC6, CHST14, DYRK3, GLI2, GNA15, HSPA1L, IL2RG, INTS7, MAP7D2, MXD1, NTNG2, PALLD, PLPP1, PRIM1, PRKCB, RPL7, SPOCK3, SPTSSA, ZMYM6, ZNF516

Column: mmc2.xlsx-StemCell_Genesets_2018-Unnamed_265
Caption: (Figure S6C). Direct, pairwise comparison of gene set enrichment analysis (Schwarzer et al., 2017) (**Table S3**)  Table S3. Gene Sets for Gene Set Enrichment Analysis
Genes (24): ADGRB2, ADIRF, ADSS2, ARRDC4, CMTM7, CRISP3, GLI3, H2BC18, HTR1A, KDR, LBH, LSM2, MARK1, MCMDC2, MGMT, NOL3, PAIP1, PAX9, RFX6, RGP1, RPLP1, SERP2, SSBP2, THOC3

Column: mmc2.xlsx-StemCell_Genesets_2018-Unnamed_266
Caption: (Figure S6C). Direct, pairwise comparison of gene set enrichment analysis (Schwarzer et al., 2017) (**Table S3**)  Table S3. Gene Sets for Gene Set Enrichment Analysis
Genes (23): DEPTOR, GDF7, GLIS3, GNAS, GUCD1, HTR1B, IDI1, ISCA1, JPT1, LCP1, LRRC1, MATN3, PACSIN1, PALLD, RAX, RPLP2, SCML1, SELE, SOD2, SOX7, TEK, TRIM21, UBFD1

Column: mmc2.xlsx-StemCell_Genesets_2018-Unnamed_267
Caption: (Figure S6C). Direct, pairwise comparison of gene set enrichment analysis (Schwarzer et al., 2017) (**Table S3**)  Table S3. Gene Sets for Gene Set Enrichment Analysis
Genes (21): AKT3, AOX1, CACNB4, DUSP10, EGR1, EPB41L2, FAM107B, HOXC6, HPDL, HTR6, KCTD6, LRIG1, MBNL3, MESP1, NASP, NLRP1, RPS11, RRP1B, S1PR1, SLC27A2, TNFRSF1B

Column: mmc2.xlsx-StemCell_Genesets_2018-Unnamed_268
Caption: (Figure S6C). Direct, pairwise comparison of gene set enrichment analysis (Schwarzer et al., 2017) (**Table S3**)  Table S3. Gene Sets for Gene Set Enrichment Analysis
Genes (21): ADAM8, ARL1, CD200, CD300A, CENPH, CHRNA2, FAM234B, GLS2, HSPA1A, ID3, MCOLN2, METRNL, OXCT2, PAGR1, RCN1, RPS12, SERP1, SSB, SYPL1, WNT2, ZNF558

Column: mmc2.xlsx-StemCell_Genesets_2018-Unnamed_269
Caption: (Figure S6C). Direct, pairwise comparison of gene set enrichment analysis (Schwarzer et al., 2017) (**Table S3**)  Table S3. Gene Sets for Gene Set Enrichment Analysis
Genes (22): ATP2C1, CAMK1, CHEK2, CLEC10A, CORO6, EPHA5, FGD5, GIPC2, GOLGA6B, HECA, IGF2, IMPDH1, MCOLN3, PLA2G7, POGZ, PRLHR, RPS13, SCO1, SLC38A2, TRAT1, UNC45A, ZNF430

Column: mmc2.xlsx-StemCell_Genesets_2018-Unnamed_270
Caption: (Figure S6C). Direct, pairwise comparison of gene set enrichment analysis (Schwarzer et al., 2017) (**Table S3**)  Table S3. Gene Sets for Gene Set Enrichment Analysis
Genes (23): ATP2B1, ATRN, BTF3, CASP7, CCNE1, DDAH2, DUSP3, GLRB, GOLGA8A, IGFBP5, MACROH2A1, MDM4, MPHOSPH9, PTGES, RASGEF1C, RBP1, RPS14, TBR1, TBX1, TCAF1, TNFRSF9, TRIB3, TSTD2

Column: mmc2.xlsx-StemCell_Genesets_2018-Unnamed_271
Caption: (Figure S6C). Direct, pairwise comparison of gene set enrichment analysis (Schwarzer et al., 2017) (**Table S3**)  Table S3. Gene Sets for Gene Set Enrichment Analysis
Genes (22): AGPAT3, ALDH6A1, ATF3, CRY1, FPR2, GART, GNE, HTR4, ITM2C, LGR5, MDN1, NAGS, NDUFA1, NEFH, NOC2L, PPP2CB, RPS19, SOX18, SPRY4, TRIM68, TSPAN8, ZNHIT1

Column: mmc2.xlsx-StemCell_Genesets_2018-Unnamed_272
Caption: (Figure S6C). Direct, pairwise comparison of gene set enrichment analysis (Schwarzer et al., 2017) (**Table S3**)  Table S3. Gene Sets for Gene Set Enrichment Analysis
Genes (24): ABCC8, ARPC1B, ATP5MC1, CAVIN3, COL16A1, DKC1, EGR4, ESRP1, FBN2, GALR2, GNA14, GPS2, IL15RA, LRRC47, MAPKBP1, ME1, NDC80, PPFIA4, RHOJ, RPS24, RXRA, SLK, SMC4, TCEAL4

Column: mmc2.xlsx-StemCell_Genesets_2018-Unnamed_273
Caption: (Figure S6C). Direct, pairwise comparison of gene set enrichment analysis (Schwarzer et al., 2017) (**Table S3**)  Table S3. Gene Sets for Gene Set Enrichment Analysis
Genes (24): BARX1, CAMTA2, CHRDL2, CLDN12, COMMD3, COX14, DUOX1, FGD5, GLRX, GNAZ, INSM1, MEOX2, PGD, PRR13, QPCT, RAB4A, RPL22, RPS25, SCHIP1, SLC2A4RG, SPRY2, STK32B, TRAPPC11, ZNF322

Column: mmc2.xlsx-StemCell_Genesets_2018-Unnamed_274
Caption: (Figure S6C). Direct, pairwise comparison of gene set enrichment analysis (Schwarzer et al., 2017) (**Table S3**)  Table S3. Gene Sets for Gene Set Enrichment Analysis
Genes (23): ADCY8, ASCL2, AUH, C1orf122, CCND2, CUTA, CYP1B1, GLIS2, GOLM1, HHEX, MFAP3L, NADK, NDUFA12, PDX1, PHYH, PSMB5, PTPN12, RHOA, RPS27A, SLC6A1, TMC6, TSPAN7, VOPP1

Column: mmc2.xlsx-StemCell_Genesets_2018-Unnamed_275
Caption: (Figure S6C). Direct, pairwise comparison of gene set enrichment analysis (Schwarzer et al., 2017) (**Table S3**)  Table S3. Gene Sets for Gene Set Enrichment Analysis
Genes (23): ANKRA2, BEND4, CXCL14, DCC, EIF5B, FOXC1, GKAP1, GORASP2, GPC1, H4C11, IRF2, LCORL, LYPD1, MAPKAPK3, MFAP5, MYCT1, NLRC5, PHB1, RAB27A, RAP1B, RPS27L, SECTM1, WDFY1

Column: mmc2.xlsx-StemCell_Genesets_2018-Unnamed_276
Caption: (Figure S6C). Direct, pairwise comparison of gene set enrichment analysis (Schwarzer et al., 2017) (**Table S3**)  Table S3. Gene Sets for Gene Set Enrichment Analysis
Genes (24): ADAM15, ADCY4, ANKRD46, EFNB1, GCC1, GDNF, GPC3, H4C3, HSPB1, IRF5, ITIH1, KCTD15, MCTP1, MFSD6, NOG, PPP1CB, RMND5B, RPS3, RPSA, SLC22A4, SPOCK3, STK38, SUCLG2, TAF9B

Column: mmc2.xlsx-StemCell_Genesets_2018-Unnamed_277
Caption: (Figure S6C). Direct, pairwise comparison of gene set enrichment analysis (Schwarzer et al., 2017) (**Table S3**)  Table S3. Gene Sets for Gene Set Enrichment Analysis
Genes (22): CHN2, ELAVL2, EOMES, FBXO25, GDF7, GPC6, IRS4, MAGT1, MGAT4A, NEGR1, PARP14, PHGDH, POLE, PTGS1, RPS23, RRM2, SP3, TEX15, TRAF5, UBE2N, VLDLR, ZMPSTE24

Column: mmc2.xlsx-StemCell_Genesets_2018-Unnamed_278
Caption: (Figure S6C). Direct, pairwise comparison of gene set enrichment analysis (Schwarzer et al., 2017) (**Table S3**)  Table S3. Gene Sets for Gene Set Enrichment Analysis
Genes (20): ADRB2, B4GALNT1, BIK, CBFB, DKK2, DLX2, EFNA1, EVA1C, FAM81A, GCKR, GLS, GPM6B, IRX1, MCM7, PRPF18, RRS1, SRPX, STMN1, WDR76, ZMAT1

Column: mmc2.xlsx-StemCell_Genesets_2018-Unnamed_279
Caption: (Figure S6C). Direct, pairwise comparison of gene set enrichment analysis (Schwarzer et al., 2017) (**Table S3**)  Table S3. Gene Sets for Gene Set Enrichment Analysis
Genes (18): ADGRG6, CYP26A1, GATA2, GATA4, GDI2, GEMIN2, IRX2, KCNA3, LRPAP1, NPR1, PDE10A, PHLPP2, POU2F2, RPL37, RTCA, SLC33A2, SQOR, TMEM267

Column: mmc2.xlsx-StemCell_Genesets_2018-Unnamed_280
Caption: (Figure S6C). Direct, pairwise comparison of gene set enrichment analysis (Schwarzer et al., 2017) (**Table S3**)  Table S3. Gene Sets for Gene Set Enrichment Analysis
Genes (20): BEX4, CLK1, DACH1, EPPK1, FZD4, GPR150, HMGCR, HPSE, IRX3, MPPE1, MYL4, NT5DC2, PNRC1, PPFIBP1, RPL5, S100A13, SLC1A2, TFPI, TSPO, ZMYND11

Column: mmc2.xlsx-StemCell_Genesets_2018-Unnamed_281
Caption: (Figure S6C). Direct, pairwise comparison of gene set enrichment analysis (Schwarzer et al., 2017) (**Table S3**)  Table S3. Gene Sets for Gene Set Enrichment Analysis
Genes (23): CD8A, CXCR5, F2R, FHIP2A, FXYD7, GEM, GPR4, HAGHL, IRX5, MKX, MOSPD2, MRPS2, NPAS1, NR3C1, OCIAD1, PLA2G4A, PPIH, ROCK2, SAMD10, SERPINB5, SFRP4, SPN, ZNF711

Column: mmc2.xlsx-StemCell_Genesets_2018-Unnamed_282
Caption: (Figure S6C). Direct, pairwise comparison of gene set enrichment analysis (Schwarzer et al., 2017) (**Table S3**)  Table S3. Gene Sets for Gene Set Enrichment Analysis
Genes (22): AFDN, AGAP2, ATXN1, AVP, CSMD3, FAM171B, FOXI3, GPR45, IFIT3, ISL2, PDZD2, PORCN, RPP40, RPUSD1, SARS2, SLC44A2, SLC7A7, TBXAS1, TCEAL3, TSPAN4, TUBB2B, VAV3

Column: mmc2.xlsx-StemCell_Genesets_2018-Unnamed_283
Caption: (Figure S6C). Direct, pairwise comparison of gene set enrichment analysis (Schwarzer et al., 2017) (**Table S3**)  Table S3. Gene Sets for Gene Set Enrichment Analysis
Genes (20): CACNA1G, CIB1, DEPDC5, DGKG, EGR2, FOXF2, GPR50, IL17RD, JUN, KIF23, MLLT3, MRAP2, NRIP1, PANX2, PHLDB1, PXDN, SCAMP4, SLC18B1, SPC25, TKT

Column: mmc2.xlsx-StemCell_Genesets_2018-Unnamed_284
Caption: (Figure S6C). Direct, pairwise comparison of gene set enrichment analysis (Schwarzer et al., 2017) (**Table S3**)  Table S3. Gene Sets for Gene Set Enrichment Analysis
Genes (20): ALDOB, ASTN2, BBS5, FOXA3, GPR85, IFI27L2, IGF2, KCNA1, KCND3, LILRB1, NRG1, PDIA4, PTGER2, SEH1L, TAF15, TAL1, TCEAL9, VAPA, WNT11, XRCC2

Column: mmc2.xlsx-StemCell_Genesets_2018-Unnamed_285
Caption: (Figure S6C). Direct, pairwise comparison of gene set enrichment analysis (Schwarzer et al., 2017) (**Table S3**)  Table S3. Gene Sets for Gene Set Enrichment Analysis
Genes (22): ADAM9, ATP6V0D1, CACNA1A, CBFB, CD52, ERAP1, ESCO1, FOXD4, GRAMD2B, GRID1, GRIN2B, H1-0, KCNA6, MPP2, PGBD1, PLK1, PPP1R2, SESN2, TLX1, TTC3, UBE2G1, VOPP1

Column: mmc2.xlsx-StemCell_Genesets_2018-Unnamed_286
Caption: (Figure S6C). Direct, pairwise comparison of gene set enrichment analysis (Schwarzer et al., 2017) (**Table S3**)  Table S3. Gene Sets for Gene Set Enrichment Analysis
Genes (21): ARIH1, CLDND1, DLX4, EIF2S3, FAM110B, FOXC1, GOLGA6A, HOXA3, HOXA5, ISL2, KCNC4, LDAF1, MTSS1, MYOD1, PTCRA, PTGIR, SF3A1, TAMALIN, TESMIN, VDR, ZCCHC24

Column: mmc2.xlsx-StemCell_Genesets_2018-Unnamed_287
Caption: (Figure S6C). Direct, pairwise comparison of gene set enrichment analysis (Schwarzer et al., 2017) (**Table S3**)  Table S3. Gene Sets for Gene Set Enrichment Analysis
Genes (23): BCL6, BTBD1, CA10, CACNA1D, CALCOCO2, CBX7, CFTR, CRTAP, DRC5, FNBP4, FOXB2, GRB10, IGFBP1, KCNK12, KRT8, MYB, PRDX4, RNPEP, RPS6KA1, SF3A2, TRIM24, USP19, WDHD1

Column: mmc2.xlsx-StemCell_Genesets_2018-Unnamed_288
Caption: (Figure S6C). Direct, pairwise comparison of gene set enrichment analysis (Schwarzer et al., 2017) (**Table S3**)  Table S3. Gene Sets for Gene Set Enrichment Analysis
Genes (23): ATP6AP1, BAG3, BCL2, BEX1, CEP170, CTNNA1, DNAJC28, ECEL1, FOSL1, GCLC, GRIK5, HSPA1L, KIRREL3, MTHFR, MYBL2, NOLC1, PJA2, POU4F2, SF3B3, SLCO3A1, TANC1, TAPBP, VSIG2

Column: mmc2.xlsx-StemCell_Genesets_2018-Unnamed_289
Caption: (Figure S6C). Direct, pairwise comparison of gene set enrichment analysis (Schwarzer et al., 2017) (**Table S3**)  Table S3. Gene Sets for Gene Set Enrichment Analysis
Genes (21): ARHGEF12, COMMD4, DARS2, EVC2, FANCL, FNDC4, GSPT2, IKZF3, ITGA4, LYST, MYCT1, NBPF11, RASSF5, SECTM1, SKOR1, SNX27, SPANXA1, SRSF1, STAM, STK10, TBX1

Column: mmc2.xlsx-StemCell_Genesets_2018-Unnamed_290
Caption: (Figure S6C). Direct, pairwise comparison of gene set enrichment analysis (Schwarzer et al., 2017) (**Table S3**)  Table S3. Gene Sets for Gene Set Enrichment Analysis
Genes (23): APRT, BIN1, CBX7, CCDC107, CEBPG, COL25A1, DRD4, FJX1, FOXD3, GFM2, GSTM5, HOXB7, IL10RB, JAG1, LEF1, MYO1D, PPTC7, PTX3, SGO2, SOCS6, TGIF2, VAMP8, VDR

Column: mmc2.xlsx-StemCell_Genesets_2018-Unnamed_291
Caption: (Figure S6C). Direct, pairwise comparison of gene set enrichment analysis (Schwarzer et al., 2017) (**Table S3**)  Table S3. Gene Sets for Gene Set Enrichment Analysis
Genes (22): ADM, COX5B, DCLK2, FIBCD1, GALT, GJA1, GPR141, GSTO1, ID3, KCNC4, LHX2, MYO3A, NOTCH3, P4HA1, PDE4C, PIK3CD, POFUT2, SERPING1, SLBP, SRPRB, TFAP2B, TMEM59L

Column: mmc2.xlsx-StemCell_Genesets_2018-Unnamed_292
Caption: (Figure S6C). Direct, pairwise comparison of gene set enrichment analysis (Schwarzer et al., 2017) (**Table S3**)  Table S3. Gene Sets for Gene Set Enrichment Analysis
Genes (22): AIF1, C1orf50, CDCA3, CNOT12, CRLF3, DTWD1, FGFR3, GULP1, H2BC21, HPRT1, LHX5, MYO5C, NPNT, RPS6KA3, RTN3, SEMA4F, SIM1, SLC16A1, SLC35F3, SPINK2, TACSTD2, WBP11

Column: mmc2.xlsx-StemCell_Genesets_2018-Unnamed_293
Caption: (Figure S6C). Direct, pairwise comparison of gene set enrichment analysis (Schwarzer et al., 2017) (**Table S3**)  Table S3. Gene Sets for Gene Set Enrichment Analysis
Genes (21): ARG2, BCL11A, CFAP74, CWH43, FGF8, IGF2, LARGE2, LHX6, MAP1B, ME3, MED31, MRPS17, NME2, PGK1, SLC25A10, SLC6A3, TCEAL8, TIMP3, TNFSF4, TRPT1, TSPAN14

Column: mmc2.xlsx-StemCell_Genesets_2018-Unnamed_294
Caption: (Figure S6C). Direct, pairwise comparison of gene set enrichment analysis (Schwarzer et al., 2017) (**Table S3**)  Table S3. Gene Sets for Gene Set Enrichment Analysis
Genes (21): CERKL, CSF2RB, GJC1, H1-0, LHX9, LRCH2, LRFN2, MAPK9, NAALAD2, NEK9, NKX2-5, NKX2-8, ORC1, PPP3R1, RASGRF1, RESF1, SLC33A1, SOX6, TM7SF3, TTC28, ZNF92

Column: mmc2.xlsx-StemCell_Genesets_2018-Unnamed_295
Caption: (Figure S6C). Direct, pairwise comparison of gene set enrichment analysis (Schwarzer et al., 2017) (**Table S3**)  Table S3. Gene Sets for Gene Set Enrichment Analysis
Genes (19): COL24A1, EPHB1, FAM81A, GALNT1, GLUL, GMNN, GTF2H4, HBEGF, LMBRD1, LMNA, MED21, MLYCD, NKPD1, NOXO1, PTP4A1, SLC25A51, SLC27A2, SLC3A2, TMEM131

Column: mmc2.xlsx-StemCell_Genesets_2018-Unnamed_296
Caption: (Figure S6C). Direct, pairwise comparison of gene set enrichment analysis (Schwarzer et al., 2017) (**Table S3**)  Table S3. Gene Sets for Gene Set Enrichment Analysis
Genes (19): ACTA1, DACH1, DMRT1, FAM43B, GPR107, HCK, IER3, IL2RG, JAK1, LMO1, NAV2, NFAT5, PIR, RAMP1, SLC5A5, SPDYE2B, TIMM13, TMEM255B, VGLL2

Column: mmc2.xlsx-StemCell_Genesets_2018-Unnamed_297
Caption: (Figure S6C). Direct, pairwise comparison of gene set enrichment analysis (Schwarzer et al., 2017) (**Table S3**)  Table S3. Gene Sets for Gene Set Enrichment Analysis
Genes (19): BMP8A, CLCN6, COQ2, CRTAC1, DCLK2, DTNA, EFNA3, FAM117A, GJA1, HES1, HOXA9, LMX1A, MALT1, NCAM1, NDUFA2, RXYLT1, SEC24D, SLC6A9, SMOX

Column: mmc2.xlsx-StemCell_Genesets_2018-Unnamed_298
Caption: (Figure S6C). Direct, pairwise comparison of gene set enrichment analysis (Schwarzer et al., 2017) (**Table S3**)  Table S3. Gene Sets for Gene Set Enrichment Analysis
Genes (19): CALHM6, CD70, CEACAM4, ENTPD3, F2RL1, GPC5, HES5, KRT10, LMX1B, NCKAP5, PBX1, PHETA2, PRMT7, RAB11FIP1, RPLP1, STIP1, TEKT4, TWIST1, ZNF721

Column: mmc2.xlsx-StemCell_Genesets_2018-Unnamed_299
Caption: (Figure S6C). Direct, pairwise comparison of gene set enrichment analysis (Schwarzer et al., 2017) (**Table S3**)  Table S3. Gene Sets for Gene Set Enrichment Analysis
Genes (17): ADA, CPSF6, CRLF1, FAAH, GGN, GPS2, HEY1, HSPA9, LOXL3, NELL2, RB1CC1, RPS6KA5, RSPO2, RTP3, SLC1A4, SLC9A8, TRIP6

Column: mmc2.xlsx-StemCell_Genesets_2018-Unnamed_300
Caption: (Figure S6C). Direct, pairwise comparison of gene set enrichment analysis (Schwarzer et al., 2017) (**Table S3**)  Table S3. Gene Sets for Gene Set Enrichment Analysis
Genes (19): BFSP1, CAT, CD68, FA2H, GABRA4, GHSR, HEY2, JAM2, KCNK4, LRAT, LRIG1, NEO1, NKX2-3, PKIB, POP7, SLC16A2, SMARCAD1, TLX2, YBX1

Column: mmc2.xlsx-StemCell_Genesets_2018-Unnamed_301
Caption: (Figure S6C). Direct, pairwise comparison of gene set enrichment analysis (Schwarzer et al., 2017) (**Table S3**)  Table S3. Gene Sets for Gene Set Enrichment Analysis
Genes (18): ALDH1A1, CD58, CHRDL2, ENTPD2, F2R, HAUS1, HHEX, HOXB3, KIF23, LRBA, NFIB, PXMP2, SCHIP1, SCN9A, SF1, SNRPA, TIMELESS, TMEM154

Column: mmc2.xlsx-StemCell_Genesets_2018-Unnamed_302
Caption: (Figure S6C). Direct, pairwise comparison of gene set enrichment analysis (Schwarzer et al., 2017) (**Table S3**)  Table S3. Gene Sets for Gene Set Enrichment Analysis
Genes (19): ALDH7A1, ARG2, CEP170, DBX2, F11R, GEMIN6, GINS4, HIC1, IL11, LHX4, LRFN5, NEMF, NIPAL4, PI3, PLTP, PYGM, RNF38, SNRPA1, TGFB2

Column: mmc2.xlsx-StemCell_Genesets_2018-Unnamed_303
Caption: (Figure S6C). Direct, pairwise comparison of gene set enrichment analysis (Schwarzer et al., 2017) (**Table S3**)  Table S3. Gene Sets for Gene Set Enrichment Analysis
Genes (19): ABTB2, ARL4C, DTX3L, EGFL6, EVX2, F12, GRIK1, HLF, INSRR, KEL, LRP8, MCM5, NMU, PRTN3, RAB5IF, RPA3, SLC8A1, SNRPE, TENM1

Column: mmc2.xlsx-StemCell_Genesets_2018-Unnamed_304
Caption: (Figure S6C). Direct, pairwise comparison of gene set enrichment analysis (Schwarzer et al., 2017) (**Table S3**)  Table S3. Gene Sets for Gene Set Enrichment Analysis
Genes (18): ASCL2, B4GALNT2, CPSF3, ENTPD1, EVX1, KCP, LRRN1, MCCC2, NOG, PDLIM1, PHOX2B, RPA2, RPS6, SLC60A1, SNX5, TGOLN2, TNFAIP2, TXNIP

Column: mmc2.xlsx-StemCell_Genesets_2018-Unnamed_305
Caption: (Figure S6C). Direct, pairwise comparison of gene set enrichment analysis (Schwarzer et al., 2017) (**Table S3**)  Table S3. Gene Sets for Gene Set Enrichment Analysis
Genes (19): ACYP2, ADGRG6, ANAPC10, DHH, ETNK2, EXOSC7, FLCN, GJB2, HMGA2, HMGN3, HSPA6, LAMB1, LRRTM1, MYOD1, NOS1, SOD1, XBP1, ZNF177, ZNF235

Column: mmc2.xlsx-StemCell_Genesets_2018-Unnamed_306
Caption: (Figure S6C). Direct, pairwise comparison of gene set enrichment analysis (Schwarzer et al., 2017) (**Table S3**)  Table S3. Gene Sets for Gene Set Enrichment Analysis
Genes (17): ADGRB2, BRINP2, BSPRY, CHEK1, DACH1, ESRP1, IRX3, KCTD10, KHK, LSM2, MAGEF1, MANF, NAPRT, PURA, RASL10A, SOS1, TNP2

Column: mmc2.xlsx-StemCell_Genesets_2018-Unnamed_307
Caption: (Figure S6C). Direct, pairwise comparison of gene set enrichment analysis (Schwarzer et al., 2017) (**Table S3**)  Table S3. Gene Sets for Gene Set Enrichment Analysis
Genes (19): ANKRD18A, BCL2L1, CRB3, EMP2, ERBB2, GHR, GRK5, HOXA6, KLHL14, MAB21L1, MAGED1, NPY, ODF2, PNLIPRP1, RPL27A, SLC71A1, SP1, STK3, TBX2

Column: mmc2.xlsx-StemCell_Genesets_2018-Unnamed_308
Caption: (Figure S6C). Direct, pairwise comparison of gene set enrichment analysis (Schwarzer et al., 2017) (**Table S3**)  Table S3. Gene Sets for Gene Set Enrichment Analysis
Genes (18): CDKN3, DGKD, EPOR, FGF13, GCNT2, HAND2, HES1, HOXA7, IKBKE, KDM5B, LAPTM5, MAB21L2, MSANTD2, MTBP, NPY1R, POLR3GL, SPHK2, SSTR2

Column: mmc2.xlsx-StemCell_Genesets_2018-Unnamed_309
Caption: (Figure S6C). Direct, pairwise comparison of gene set enrichment analysis (Schwarzer et al., 2017) (**Table S3**)  Table S3. Gene Sets for Gene Set Enrichment Analysis
Genes (19): BUB1B, CD2AP, DOCK4, ENO2, EPHB4, FBXO21, H4C1, HOXA9, HPS5, IPO11, KLHL21, MAFA, NBPF10, NCOA4, NPY5R, PLEC, REPS2, SH3GL2, SS18

Column: mmc2.xlsx-StemCell_Genesets_2018-Unnamed_310
Caption: (Figure S6C). Direct, pairwise comparison of gene set enrichment analysis (Schwarzer et al., 2017) (**Table S3**)  Table S3. Gene Sets for Gene Set Enrichment Analysis
Genes (16): CREBL2, FOS, FOXD4L3, GATM, HNRNPAB, HOXB4, JADE3, KCNC2, MAFB, NR5A2, PNRC1, RNF167, SIDT1, ST13, TMEM131L, USP39

Column: mmc2.xlsx-StemCell_Genesets_2018-Unnamed_311
Caption: (Figure S6C). Direct, pairwise comparison of gene set enrichment analysis (Schwarzer et al., 2017) (**Table S3**)  Table S3. Gene Sets for Gene Set Enrichment Analysis
Genes (17): APOB, CCN2, CLTRN, FADS3, GBX2, GNA13, HOXD12, HOXD8, KHDRBS3, MDGA2, NRXN3, RECQL4, SLC43A1, SNRPD1, STC2, TSPAN9, XYLT1

Column: mmc2.xlsx-StemCell_Genesets_2018-Unnamed_312
Caption: (Figure S6C). Direct, pairwise comparison of gene set enrichment analysis (Schwarzer et al., 2017) (**Table S3**)  Table S3. Gene Sets for Gene Set Enrichment Analysis
Genes (19): CAMK2B, CRADD, EFNA5, EMX2, GFI1, GSX2, HSD17B1, INKA1, MBLAC2, MED7, MEIS1, MYLK, NME4, NSUN7, SCRN1, SEL1L3, STX12, TLL2, TRH

Column: mmc2.xlsx-StemCell_Genesets_2018-Unnamed_313
Caption: (Figure S6C). Direct, pairwise comparison of gene set enrichment analysis (Schwarzer et al., 2017) (**Table S3**)  Table S3. Gene Sets for Gene Set Enrichment Analysis
Genes (19): AMPH, BMP7, DUSP19, ELFN2, FGF1, FOXC1, GALR3, HSPA2, MAP2K5, MAST4, MFSD2A, NUP62CL, PALLD, RAB34, SIX2, SLC18A3, SLC30A4, SRBD1, SUMF1

Column: mmc2.xlsx-StemCell_Genesets_2018-Unnamed_314
Caption: (Figure S6C). Direct, pairwise comparison of gene set enrichment analysis (Schwarzer et al., 2017) (**Table S3**)  Table S3. Gene Sets for Gene Set Enrichment Analysis
Genes (17): AKR1C3, BRIX1, BTAF1, CEBPD, EGR2, ELAVL3, GRHL3, GSTM1, HBA1, HSPB1, MIF4GD, MT1A, NXPH2, PLXND1, PRKCQ, SUPV3L1, THSD1

Column: mmc2.xlsx-StemCell_Genesets_2018-Unnamed_315
Caption: (Figure S6C). Direct, pairwise comparison of gene set enrichment analysis (Schwarzer et al., 2017) (**Table S3**)  Table S3. Gene Sets for Gene Set Enrichment Analysis
Genes (16): ARHGEF6, ATP6V0E2, CDC45, CKAP4, EEF1E1, EGR3, EPHA8, GCSH, GRID1, HTRA3, LMO1, NFE2, PAX1, PVR, RABGEF1, SUZ12

Column: mmc2.xlsx-StemCell_Genesets_2018-Unnamed_316
Caption: (Figure S6C). Direct, pairwise comparison of gene set enrichment analysis (Schwarzer et al., 2017) (**Table S3**)  Table S3. Gene Sets for Gene Set Enrichment Analysis
Genes (18): ACVR1B, ARHGEF12, BRINP2, CD99, COQ3, EFNA3, ERP29, HLA-A, HS3ST2, MGARP, MSX1, RNF144B, SHANK3, SLC16A4, TACC3, TENM1, TMEM98, ZNF273

Column: mmc2.xlsx-StemCell_Genesets_2018-Unnamed_317
Caption: (Figure S6C). Direct, pairwise comparison of gene set enrichment analysis (Schwarzer et al., 2017) (**Table S3**)  Table S3. Gene Sets for Gene Set Enrichment Analysis
Genes (19): APEX1, CCDC91, CD79B, CDK14, CLEC16A, CLIC5, EFNA2, EPB41L5, FN3K, GABRA4, ICA1, MATN2, MSX2, PREX2, SLC9A3, TAF12, TENM2, TP53, UCN

Column: mmc2.xlsx-StemCell_Genesets_2018-Unnamed_318
Caption: (Figure S6C). Direct, pairwise comparison of gene set enrichment analysis (Schwarzer et al., 2017) (**Table S3**)  Table S3. Gene Sets for Gene Set Enrichment Analysis
Genes (17): AKR1C3, CSMD3, EBF4, FZD6, GRB2, HOXB8, ICAM5, LTBP2, MNAT1, MRPL24, MTO1, NOTCH3, NTN1, PLAT, RAD23B, RBSN, TAF15

Column: mmc2.xlsx-StemCell_Genesets_2018-Unnamed_319
Caption: (Figure S6C). Direct, pairwise comparison of gene set enrichment analysis (Schwarzer et al., 2017) (**Table S3**)  Table S3. Gene Sets for Gene Set Enrichment Analysis
Genes (17): ADCYAP1, AQP11, AQP5, ARID4A, CCNA2, DUSP8, ICOSLG, KLHL35, LPL, LRRC8E, MYC, NUP50, OGN, SLCO2A1, TACC2, TARBP2, WDR77

Column: mmc2.xlsx-StemCell_Genesets_2018-Unnamed_320
Caption: (Figure S6C). Direct, pairwise comparison of gene set enrichment analysis (Schwarzer et al., 2017) (**Table S3**)  Table S3. Gene Sets for Gene Set Enrichment Analysis
Genes (16): ACAD8, ACOT13, DRD4, DUSP15, HNF1B, ID1, ITIH5, NEBL, OSMR, OTOP3, RAB13, RNMT, RPL23A, RPS6KA4, TBC1D17, UBN1

Column: mmc2.xlsx-StemCell_Genesets_2018-Unnamed_321
Caption: (Figure S6C). Direct, pairwise comparison of gene set enrichment analysis (Schwarzer et al., 2017) (**Table S3**)  Table S3. Gene Sets for Gene Set Enrichment Analysis
Genes (17): ADARB2, DUOXA2, FASTKD4, IER3, IRX5, LAPTM5, MEGF11, MRPL11, NEFM, RASGRP2, SLC16A9, SPHK1, STX17, TMEFF2, TMEM183A, TRAPPC10, USP8

Column: mmc2.xlsx-StemCell_Genesets_2018-Unnamed_322
Caption: (Figure S6C). Direct, pairwise comparison of gene set enrichment analysis (Schwarzer et al., 2017) (**Table S3**)  Table S3. Gene Sets for Gene Set Enrichment Analysis
Genes (17): CAVIN2, CEACAM1, DUOX2, FBXL5, HBA2, HHIP, IER5L, KCNK17, NARS1, NEFL, P2RY14, PTCHD1, STARD8, TCEA1, TOP2A, TUBB3, VPS26A

Column: mmc2.xlsx-StemCell_Genesets_2018-Unnamed_323
Caption: (Figure S6C). Direct, pairwise comparison of gene set enrichment analysis (Schwarzer et al., 2017) (**Table S3**)  Table S3. Gene Sets for Gene Set Enrichment Analysis
Genes (18): APOL6, CDKN3, CLIP4, DDAH1, DTX1, IGFBP4, LHX5, MAB21L2, NETO1, NFIX, PACS1, SERPINH1, SHISA2, SKA2, SLC1A1, STAT4, TCP1, TNFRSF1A

Column: mmc2.xlsx-StemCell_Genesets_2018-Unnamed_324
Caption: (Figure S6C). Direct, pairwise comparison of gene set enrichment analysis (Schwarzer et al., 2017) (**Table S3**)  Table S3. Gene Sets for Gene Set Enrichment Analysis
Genes (18): DPYSL5, FGF3, FZD5, GPRC5B, ICA1, IGFBP7, NDUFB11, NEFM, NEUROD2, NFKB1, PAIP2B, SAC3D1, SPATA18, STOML2, THRAP3, TRIM33, WFS1, WNT6

Column: mmc2.xlsx-StemCell_Genesets_2018-Unnamed_325
Caption: (Figure S6C). Direct, pairwise comparison of gene set enrichment analysis (Schwarzer et al., 2017) (**Table S3**)  Table S3. Gene Sets for Gene Set Enrichment Analysis
Genes (17): ADRB1, AFDN, ALOX5, AQP1, CCNB2, CD1C, DOCK3, IL17D, KCNA1, MRPS33, NEUROG1, PAPSS2, RNASE2, SPAG6, TFPI2, TIAL1, ZNF254

Column: mmc2.xlsx-StemCell_Genesets_2018-Unnamed_326
Caption: (Figure S6C). Direct, pairwise comparison of gene set enrichment analysis (Schwarzer et al., 2017) (**Table S3**)  Table S3. Gene Sets for Gene Set Enrichment Analysis
Genes (17): CAST, CHAC2, DNAJC22, DUSP14, GPC5, HBA2, IL6R, MCM4, MFAP1, NEUROG2, PAQR5, PCSK9, PDXP, SAMD11, TIMM9, VMA21, ZCCHC9

Column: mmc2.xlsx-StemCell_Genesets_2018-Unnamed_327
Caption: (Figure S6C). Direct, pairwise comparison of gene set enrichment analysis (Schwarzer et al., 2017) (**Table S3**)  Table S3. Gene Sets for Gene Set Enrichment Analysis
Genes (17): BICD1, CERS6, CKS2, CYP4A11, DMRT3, ECI1, ESX1, HOXC12, HTRA2, IL6R, IRAK3, NEUROG3, NKX6-1, PARD3B, SDC4, SLC30A3, TM9SF4

Column: mmc2.xlsx-StemCell_Genesets_2018-Unnamed_328
Caption: (Figure S6C). Direct, pairwise comparison of gene set enrichment analysis (Schwarzer et al., 2017) (**Table S3**)  Table S3. Gene Sets for Gene Set Enrichment Analysis
Genes (16): BTG2, BUB3, CCBE1, CDK9, CH25H, DMBX1, FOXO4, IFNA5, IRF5, MMP13, NEGR1, NFATC1, PARD6B, RBM38, TNFAIP1, UBXN2B

Column: mmc2.xlsx-StemCell_Genesets_2018-Unnamed_329
Caption: (Figure S6C). Direct, pairwise comparison of gene set enrichment analysis (Schwarzer et al., 2017) (**Table S3**)  Table S3. Gene Sets for Gene Set Enrichment Analysis
Genes (17): BCL6, CORO6, DLX4, LMO2, NFIX, PCDH10, PDCD2, PPM1E, PRPSAP1, PSMA5, SHOX2, TBX21, TLN2, TNPO3, TRIM44, TRIO, ZNF493

Column: mmc2.xlsx-StemCell_Genesets_2018-Unnamed_330
Caption: (Figure S6C). Direct, pairwise comparison of gene set enrichment analysis (Schwarzer et al., 2017) (**Table S3**)  Table S3. Gene Sets for Gene Set Enrichment Analysis
Genes (18): ANTXR1, AXL, DLX3, FRMD3, GMPR, IRS4, LGI1, NAAA, NHLH2, NT5C1A, PCDHB3, SELENBP1, SIDT1, SLC15A4, SPAG5, SPART, TOE1, TRMO

Column: mmc2.xlsx-StemCell_Genesets_2018-Unnamed_331
Caption: (Figure S6C). Direct, pairwise comparison of gene set enrichment analysis (Schwarzer et al., 2017) (**Table S3**)  Table S3. Gene Sets for Gene Set Enrichment Analysis
Genes (17): ABCA1, APOB, CXCL2, DLL4, FTO, GPR27, GSC, ITGA1, KCNK12, NKX1-2, PCOLCE2, PDPN, PNPT1, SIPA1L3, SLC6A3, TOMM20, ZNF680

Column: mmc2.xlsx-StemCell_Genesets_2018-Unnamed_332
Caption: (Figure S6C). Direct, pairwise comparison of gene set enrichment analysis (Schwarzer et al., 2017) (**Table S3**)  Table S3. Gene Sets for Gene Set Enrichment Analysis
Genes (16): BCL2, COL25A1, CPSF3, DBNDD2, DENND5A, DLL1, DPP6, HOXB2, ITGB5, KRR1, NBL1, NEUROD1, NKX2-2, PDE10A, POLD1, TOPORS

Column: mmc2.xlsx-StemCell_Genesets_2018-Unnamed_333
Caption: (Figure S6C). Direct, pairwise comparison of gene set enrichment analysis (Schwarzer et al., 2017) (**Table S3**)  Table S3. Gene Sets for Gene Set Enrichment Analysis
Genes (18): CD74, DHX34, DLK2, DTL, EMID1, GBP2, ITGA4, JAG1, NEK9, NKX2-3, PDE3A, PPP2R5B, SACK1D, SHC4, STMN2, TBX21, TRAPPC4, VAMP5

Column: mmc2.xlsx-StemCell_Genesets_2018-Unnamed_334
Caption: (Figure S6C). Direct, pairwise comparison of gene set enrichment analysis (Schwarzer et al., 2017) (**Table S3**)  Table S3. Gene Sets for Gene Set Enrichment Analysis
Genes (18): DLGAP4, ELK3, JAG2, MRPL57, MYH14, NCOA7, NKX2-4, OLIG2, PAPPA2, PDE3B, PIGZ, SHC4, SINHCAF, SLC4A7, SLC7A6, SPAG6, TGOLN2, TRAPPC6B

Column: mmc2.xlsx-StemCell_Genesets_2018-Unnamed_335
Caption: (Figure S6C). Direct, pairwise comparison of gene set enrichment analysis (Schwarzer et al., 2017) (**Table S3**)  Table S3. Gene Sets for Gene Set Enrichment Analysis
Genes (17): ADSL, APLP2, DCAF12, DHH, DUSP4, EGR3, EVA1C, GOLT1B, GYPC, HTR1B, IVD, KAZALD1, NKX2-5, PDE8B, PRKG1, PRR16, TRIM8
